Gene lists read by software from the paper's tables and supplementary files (Rummagene). Names were converted to human gene symbols, whatever the organism studied; row order is not kept.

Genes (11): HLA-DPA1, HLA-B, HLA-DRB5, HLA-A, HLA-DRB1, HLA-DRB4, HLA-DQB1, HLA-DPB1, HLA-DQA1, HLA-DRB3, HLA-C
Column: 12859_2025_Article_6223.nxml-Table_4-Unnamed_0

Paper: PMC12363109
